Paper: PMC10907702
Source: Rummagene, which extracts columns of genes from supplementary tables. Genes are given as human symbols even where the study used another organism, and not in the table's order.

Column: 12276_2024_1159_MOESM1_ESM.pdf-4-Protein
Genes (9): NET1, METTL14, YTHDF1, METTL3, METTL16, ALKBH5, FTO, YTHDF2, YTHDF3
